Gene lists read by software from the paper's tables and supplementary files (Rummagene). Names were converted to human gene symbols, whatever the organism studied; row order is not kept.

Genes (114): AARD, ABCC4, ABI1, AMD1, ANO10, AOC1, AP1S2, AP2M1, AP5M1, APBB2, APOL3, ASAP1, ATAD1, ATF7IP, ATF7IP2, ATL3, BANF1, BAZ2B, C2CD3, C2CD5, C4BPA, CAPS2, CASP7, CCDC7, CCNK, CCNY, CCR1, CD244, CNOT8, CWC22, DCT, DCUN1D1, DCX, DDC, DDR2, DZIP3, ECPAS, EEF1D, EFS, EGLN2, EPHB1, EXOC6, EXPH5, FER, FKBP2, FNBP1, FOXJ3, GNE, HECW2, HEMK1, HNRNPK, IFT56, ILDR1, INCA1, KAT6B, KIAA1217, KIF1B, KIF27, KIF3A, KLHL7, LPP, MACC1, MARK1, MBD5, MBNL3, MIER3, MOB1B, MPHOSPH9, MTSS1, MYLK, N4BP2, NEBL, NECTIN3, NR2C2, NRCAM, NRK, NSD1, PAAF1, PARG, PARN, PBLD, PCDH9, PEX5L, PHEX, PIBF1, PLCB4, PLCE1, PLOD2, PORCN, PPIP5K1, PRDM5, PRPF3, PTPRD, QTMAN, RGS22, RMI1, RNF38, SCLT1, SCML1, SERPINE1, SIAE, SMAD1, SMG6, SNX30, STOM, TEX15, TJP2, TRIQK, TRPM3, TRPS1, UBE2O, UIMC1, VCAN, ZHX2
Column: LABT_A_2254568_SM4628.xls-Sheet1-Gene_name; LABT_A_2254568_SM4628.xls-edge-Gene_name

Genes (709): AAR2, AARD, AASDH, ABCC4, ABCD4, ABCG4, ABCG8, ABI1, ABI2, ABI3BP, ACLY, ACSL5, ACSL6, ACSM1, ACSM3, ACSM5, ACTL9, ADAD1, ADAM2, ADAT2, ADCY5, ADD1, ADGRB3, ADGRL3, ADGRV1, ADHFE1, ADPRH, AGTR2, AIDA, AIF1, AKNA, ALG5, AMD1, ANAPC13, ANK2, ANKAR, ANO10, ANO3, ANXA9, AOC1, AOC3, AP1S2, AP2M1, AP3S1, AP5M1, APBA2, APBB2, APC, APLF, APOL3, APOM, AQP4, AQP7, AREG, ARHGAP45, ASAP1, ASB17, ASB9, ASCC1, ASGR2, ASTE1, ATAD1, ATF3, ATF7IP, ATF7IP2, ATG13, ATG4C, ATL3, ATM, ATXN2, BAAT, BABAM2, BAD, BAG6, BANF1, BANK1, BAZ2B, BBIP1, BBS9, BBX, BCAP29, BCAS3, BCAT1, BEX3, BIRC7, BMAL2, BMI1, BOLL, BPI, BRCA2, BRDT, BSCL2, BTNL9, C1R, C2CD3, C2CD5, C4BPA, CADM2, CALD1, CAPS2, CASP7, CBY2, CCDC7, CCER1, CCN4, CCN6, CCNG2, CCNK, CCNY, CCR1, CCR4, CD2, CD209, CD22, CD226, CD244, CD36, CD55, CDC23, CDC27, CDK14, CDK17, CDKL4, CDON, CEBPG, CELF4, CENPL, CENPO, CENPU, CEP20, CEP41, CEP44, CEP68, CEP70, CEP72, CEP76, CETN1, CHD1L, CHD8, CHEK1, CHGB, CIDEC, CILP2, CIMIP4, CIP2A, CIZ1, CLCC1, CLCN5, CLCN6, CLHC1, CLIP4, CLNK, CLOCK, CNDP2, CNOT8, CNPY1, CNTD1, CNTN1, CNTN4, CPED1, CPNE8, CPT1C, CR2, CREM, CRHR2, CRIPTO3, CSDE1, CSH1, CST9, CTXN3, CUL5, CWC22, CWC27, CXCL9, CYREN, DACT2, DCAF1, DCT, DCTN1, DCTN2, DCUN1D1, DCX, DDC, DDR2, DDX4, DESI2, DGKG, DHX58, DISP1, DLG2, DLL1, DOCK9, DPH1, DPH2, DRC4, DSG3, DTWD1, DUS1L, DYM, DYRK3, DZIP1, DZIP3, E2F3, EAF2, ECE1, ECM1, ECPAS, ECT2L, EDC4, EDNRA, EEF1D, EFR3B, EFS, EGLN2, ELAVL1, ELF5, ELOF1, EMG1, EMSY, ENOX1, ENOX2, EOGT, EPHA3, EPHA5, EPHB1, EPS8, EPYC, EXOC6, EXPH5, EYA1, FAIM2, FAM3C, FANCI, FANCM, FASTKD4, FBXO25, FCER2, FER, FETUB, FHL5, FIG4, FKBP2, FKBP6, FMN1, FMO3, FNBP1, FOXJ3, FOXP1, FRMD3, FRYL, FSCN3, FTCDNL1, FYB1, GAA, GALK2, GANC, GAR1, GAS7, GAST, GBP1, GCFC2, GCNT1, GDPD1, GDPD3, GFM1, GGTA1, GIGYF2, GIT1, GNE, GPAT4, GPHN, GPR75, GPSM3, GRB14, GRSF1, GSE1, GSG1, GSTM1, GSTT4, H2AB1, HAND1, HAX1, HDX, HECW2, HEMK1, HFM1, HHAT, HHLA2, HK3, HMGXB3, HNRNPK, HSFY1, HSPA9, HYLS1, ICA1, IDH3G, IFI44, IFI6, IFT56, IFT74, IGFL1, IGSF5, IKZF3, IL12B, IL15, IL17A, IL1A, IL1R1, IL21, IL34, IL36A, ILDR1, IMPG2, INCA1, IQCC, IQCF1, IQCF5, IQCK, IRS1, ISCA2, ISG15, ISX, ITIH4, ITSN1, KAT6B, KCNE1, KCNH1, KCNK1, KCNN4, KCTD6, KDM1A, KHK, KIAA1217, KIF1B, KIF27, KIF2C, KIF3A, KIF9, KLC4, KLF14, KLHL7, KLRC1, KLRK1, KMT2A, KRT34, KYAT3, LAMB1, LAT, LCA5L, LDHC, LDLR, LELP1, LETM2, LIN52, LIN54, LMAN2, LMBR1, LMO1, LMO3, LNP1, LPP, LRCH3, LRGUK, LRP2, LRRN4, LY9, LYNX1, LZTS3, MACC1, MAEL, MARK1, MBD1, MBD5, MBNL3, MBTD1, MCTS1, MED16, MEF2C, MEIG1, MFF, MID2, MIER3, MLIP, MOB1B, MPDZ, MPHOSPH9, MRPL28, MS4A7, MTA3, MTBP, MTFP1, MTM1, MTSS1, MTUS2, MUC2, MYADM, MYG1, MYH10, MYL1, MYLK, MYLK3, MYO6, N4BP2, N4BP3, NAIP, NAT8, NAT9, NBR1, NCOA1, NCOA6, NDRG3, NEBL, NECTIN3, NEIL1, NEK10, NELL2, NEXN, NF1, NFIL3, NFYA, NFYC, NGF, NIN, NINL, NIP7, NIT2, NLRP1, NOX4, NOX5, NPY1R, NR2C2, NR4A1, NR5A2, NRBF2, NRCAM, NRF1, NRIP3, NRK, NSD1, NSD2, NSUN4, NTM, NTNG1, NTRK2, NUDT6, NUF2, NXPE3, NXPE4, OAZ3, OCRL, ODF2L, OLR1, OPRD1, OR1E2, OR2A2, OR2G3, OR4F3, OR4F6, OR4N5, OR4S2, OR5V1, OR5W2, OR8A1, OR8B3, OR8J3, ORAI2, P2RX5, P2RY4, PAAF1, PACRG, PAG1, PAGE4, PAIP1, PAK3, PANK1, PARG, PARN, PBLD, PCDH9, PCGF2, PCM1, PDCL2, PDE1A, PDE1B, PDE1C, PDE9A, PEBP4, PECAM1, PER3, PEX5, PEX5L, PGAP2, PGK2, PHB1, PHC3, PHEX, PHF10, PIANP, PIBF1, PIGF, PIGW, PKP1, PKP4, PLAC8, PLCB4, PLCE1, PLD1, PLOD2, PMS1, POGZ, POLK, POLR3G, PORCN, PPARG, PPIL6, PPIP5K1, PPIP5K2, PPP1R2, PPP6R3, PRDM5, PRKRA, PRLH, PROM1, PRPF3, PRTN3, PRXL2C, PTBP1, PTH2R, PTPRC, PTPRD, PTTG1, PUS7L, QTMAN, RAB3IL1, RAB5B, RAD1, RALY, RAN, RARA, RASA2, RASGRP3, RBM10, RBM24, RBM39, RBM44, RBM47, RBM8A, RBPJ, RC3H2, RCC1, RDH13, RDH16, RECK, RECQL5, REEP1, REPS2, RFX4, RGS22, RGS7, RHPN1, RIMS2, RIMS3, RMI1, RND2, RNF17, RNF38, RNF41, ROBO1, ROCK2, RPE, RPN2, RUNX1T1, RXRG, SAFB, SCEL, SCGN, SCIMP, SCLT1, SCMH1, SCML1, SCML4, SCN1A, SCRIB, SDR16C5, SENP8, SEPTIN4, SERPINA1, SERPINE1, SFXN3, SGCD, SGCE, SGIP1, SHC1, SIAE, SLC31A2, SLC66A1, SMAD1, SMAP2, SMG6, SMPDL3A, SNX13, SNX30, SPDYA, SPG11, SPOPL, SRPK2, SS18, ST7L, STAB1, STAT4, STAU2, STK31, STK39, STMN4, STOM, STPG1, SULT1A1, SUSD1, SUSD6, SVOP, SYCP2, SYNE2, SYT17, SYT6, TAAR2, TAAR6, TACC2, TAF1, TAF8, TANC2, TARM1, TBCB, TBL1X, TBPL1, TCF4, TCTN1, TEC, TENM4, TESK2, TEX15, TEX26, TEX35, TEX36, THAP6, TIA1, TIAL1, TIGD4, TJP2, TLE4, TLR6, TMLHE, TNIK, TNPO3, TOX, TPX2, TRIP4, TRIQK, TRPM3, TRPS1, TSHR, TSSK4, TTC7A, TTLL2, TUT7, TWF1, TYW2, UBC, UBE2N, UBE2O, UBL4B, UBOX5, UBR1, UBTD2, UCN, UIMC1, ULK4, UNC79, UNC80, VAMP3, VCAN, VDAC1, VEZF1, VPS36, VPS45, VRK1, VRK3, VSIG1, VTCN1, WDFY2, WDR12, WDR27, WDR35, WDR53, WDR59, WDR93, WDTC1, WSCD2, WWP2, YIPF1, YIPF7, ZAR1L, ZEB1, ZER1, ZHX2, ZMAT1, ZMYM6, ZNF18, ZNG1B, ZP4
Column: LABT_A_2254568_SM4623.xls-Sheet1-Gene_name

Paper: PMC12674175
